Paper: PMC8252266
Source: Rummagene, which extracts columns of genes from supplementary tables. Genes are given as human symbols even where the study used another organism, and not in the table's order.

Column: 12920_2021_Article_1022.nxml--Key_TF
Caption: Htt can regulate gene transcription by mediating bindings between TFs and transcriptional regulators [**1**]  Candidate key TFs for up- and down-regulated DEGsRESTMYBPOU5F1FOXF2HOXB7KLF5FOXO1EGR1PARP1RARARUNX3DNMT1JUNPPARANFKB1HIF1ASP1CEBPAWT1SPI1USF1RELASTAT1CREB1YY1TP53
Genes (26): CEBPA, CREB1, DNMT1, EGR1, FOXF2, FOXO1, HIF1A, HOXB7, JUN, KLF5, MYB, NFKB1, PARP1, POU5F1, PPARA, RARA, RELA, REST, RUNX3, SP1, SPI1, STAT1, TP53, USF1, WT1, YY1
